Paper: PMC11265685
Source: Rummagene, which extracts columns of genes from supplementary tables. Genes are given as human symbols even where the study used another organism, and not in the table's order.

Column: pone.0306426.s004.pdf-0-CASP8
Genes (5): JDP2, NFKBIA, NFKB1, NFKBIZ, FOSL2

Column: pone.0306426.s004.pdf-5-Unnamed_0
Genes (6): NFKBIZ, FOSL2, NFKB1, NFKBIA, CASP8, JDP2

Column: pone.0306426.s010.xlsx-61_targets-Gene
Genes (61): IRF5, PADI2, NLRC3, CLEC7A, PIK3R1, C5AR1, FOSL2, CLEC4D, HLA-DQB1, MEFV, RIPK2, GADD45A, TUBB1, JDP2, GNG11, ITGB5, PELI1, CCR7, ITGA2B, TREM1, H2AC6, NLRP12, CXCR4, PLCB1, RELB, ADCY9, FGR, KSR1, ATP6V0B, BCL3, SLC25A4, CSF2RB, TUBB4B, NFKBIA, S100A9, ARRB2, NCF2, DUSP6, AQP9, TNFAIP3, CD14, PADI4, CX3CR1, NAMPT, THBS1, S100A8, CXCL5, ITGB3, THEM4, PELI2, MAP3K20, NFKBIZ, PLCG2, PLCE1, TUBA4A, FCGR2A, FPR1, DDX3X, GADD45B, CTSZ, CLCN3
